Paper: PMC9970021
Source: Rummagene, which extracts columns of genes from supplementary tables. Genes are given as human symbols even where the study used another organism, and not in the table's order.

Column: hep-77-230-s002.xlsx-Table_2-Unnamed_1
Genes (48): ANPEP, IL1RN, ABO, PNPLA3, PPARG, KLF10, CCDC18, EFHD1, CPS1, P2RX7, FTO, SERPINA1, PANX1, PPP1R3B, CD276, KAT7, MTTP, TM6SF2, TM4SF1, CRIM1, HKDC1, UHRF2, CHEK2, ITCH, FLT1, DNAJC22, SLC30A10, ABCB11, MERTK, FADS2, APOH, RORA, SHROOM3, SLC2A2, MLXIP, S1PR2, ERLIN1, MAFB, TRPS1, PCCB, GPAM, TRIM5, CASP8, HSD17B13, APOL3, MTARC1, NYNRIN, EPHA2

Column: hep-77-230-s002.xlsx-Table_3-Unnamed_1
Genes (51): PANX1, DNAJC22, GPAM, FTO, APOH, PCCB, P2RX7, TRIM5, CRIM1, PNPLA3, SERPINA1, MERTK, HKDC1, SHROOM3, SLC2A2, ABCB4, PPARG, ANPEP, CHEK2, AKNA, EFHD1, ABO, CCDC18, CPS1, IL1RN, FADS2, RORA, MTTP, MTARC1, MAFB, PPP1R3B, MLXIP, ITCH, TRPS1, CD276, UHRF2, FLT1, APOL3, TM6SF2, KLF10, HSD17B13, TM4SF1, SLC30A10, NYNRIN, ERLIN1, GPT, KAT7, EPHA2, ABCB11, S1PR2, CASP8

Column: hep-77-230-s002.xlsx-Table_4-Unnamed_1
Genes (16): PPARG, MTARC1, TRPS1, MLXIP, APOH, ABO, FTO, MAFB, AKNA, MTTP, CD276, PCCB, GPAM, TM6SF2, PNPLA3, SLC30A10

Column: hep-77-230-s002.xlsx-Table_5-Unnamed_1
Genes (25): APOH, PPARG, MTARC1, PNPLA3, ABCB11, TM6SF2, SLC30A10, ERLIN1, MAFB, GPAM, HSD17B13, EPHA2, FTO, CD276, CRIM1, AKNA, DNAJC22, SERPINA1, KAT7, TRIM5, IL1RN, MTTP, NYNRIN, APOL3, KLF10

Column: hep-77-230-s002.xlsx-Table_6-Unnamed_1
Genes (12): MAFB, PNPLA3, MTTP, GPAM, APOH, TM6SF2, AKNA, CD276, PPARG, SLC30A10, FTO, MTARC1
